Source: Rummagene, which extracts columns of genes from supplementary tables. Genes are given as human symbols even where the study used another organism, and not in the table's order.

Genes (5): ESR1 CYP1A1 BRCA1 SULT1A1 HPRT1
Column: 42003_2022_3978_MOESM4_ESM.xlsx-Supplementary_Data_17-Supplementary_Table_17_RT-qPCR_assays
Caption: duplications found that PennCNV performed better with deletion calling verses duplication calling (Supplementary Data **1**)  Supplementary Data 1–17

Paper: PMC9537519
